Paper: PMC5388273
Source: Rummagene, which extracts columns of genes from supplementary tables. Genes are given as human symbols even where the study used another organism, and not in the table's order.

Column: tcrm-13-439.nxml--Gene
Caption: evaluation of specific gene polymorphisms are inconclusive. The selected genetic observations are presented in **Table 1**  Results and statistical power for selected studies of associations between genetic polymorphisms and PTDMAllTCF7L2SLC30A8NFATC4HNF-4AIRS-1IL-6IL-10TGF-βTNF-αIL-28BIL-2IL-7RIL-17RIL-17RBCCL5CCL2IL-17FIL-17AIFN-γGPX1SOD1SOD2PPARαP450KCNQKCNJ11AngiotensinCAPN10ENPP1eNOSAdiponectinPAI-1ADIPOQIGF2PPARγINFγIL-1βMTHFRVDRLeptin
Genes (25): ENPP1, IFNL3, IL17A, IL6, SERPINE1, SLC30A8, NFATC4, NOS3, TCF7L2, IL2, CAPN10, ADIPOQ, VDR, IGF2, IL17F, CYP2B6, CCL2, IL10, SOD2, SOD1, KCNJ11, IL17RB, MTHFR, CCL5, GPX1
